Paper: PMC12517282
Gene lists read by software from the paper's tables and supplementary files (Rummagene). Names were converted to human gene symbols, whatever the organism studied; row order is not kept.

Column: peerj-13-20139-s001.docx-0-Unnamed_0; peerj-13-20139-s001.docx-1-Unnamed_0; peerj-13-20139-s001.docx-2-Unnamed_0; peerj-13-20139-s001.docx-3-Unnamed_0; peerj-13-20139-s001.docx-4-Unnamed_0; and 11 more
Genes (6): CLIC1, C6orf47, PRB3, GPANK1, MSH5, BAG6
